Paper: PMC3655138
Source: Rummagene, which extracts columns of genes from supplementary tables. Genes are given as human symbols even where the study used another organism, and not in the table's order.

Column: v1.xml-Table_1-Candidate_gene
Genes (8): CCL21, CCR6, CD40, HLA-DRB1, IRF5, PADI4, PTPN22, STAT4

Column: v1.xml-Table_3-Gene
Genes (13): ATIC, CYP1A2, DHODH, ESR1, IL10, IL1RN, ITPA, MTHFR, NAT2, SHMT1, TNF, TPMT, TYMS

Column: v1.xml-Table_4-Gene
Genes (5): FCGR3A, MAPK14, PTPRC, TNF, TNFRSF1B
